Paper: PMC13651978
Gene lists read by software from the paper's tables and supplementary files (Rummagene). Names were converted to human gene symbols, whatever the organism studied; row order is not kept.

Column: jmir-v28-e91531-s001.docx-0-ID
Genes (6): C2, C3, C4A, C5, C6, C7
